Paper: PMC12123358
Source: Rummagene, which extracts columns of genes from supplementary tables. Genes are given as human symbols even where the study used another organism, and not in the table's order.

Column: fonc-15-1477910.nxml-Table_1-Unnamed_0
Genes (38): APC, ARFRP1, ATM, BRAF, BRCA1, BRCA2, CCNE1, CDK4, CDKN2A, CDKN2B, CHEK2, FGF12, FGF3, FGFR1, FGFR2, FGFR3, KEAP1, KMT2D, KRAS, MDM2, MET, MRC1, MTAP, NF1, NF2, NFE2L2, NSD3, PBRM1, PIK3CA, POLE, PRKCI, RB1, RBM10, SETD2, SOX2, STK11, TP53, ZNF703
